Gene lists read by software from the paper's tables and supplementary files (Rummagene). Names were converted to human gene symbols, whatever the organism studied; row order is not kept.

Genes (8): H3-5, HFM1, MBD2, OOEP, PLEKHA7, RASGEF1B, SLC26A3, SLC35F1
Column: DataSheet1.xlsx-B_6M_signif_genes-Supplemental_Data_1A_-_Pseudobulk_DEGs_B_Cell_6_Months

Genes (17): CFAP210, COMMD1, DUSP2, EGR1, FAM89B, H2AX, MKI67, MRPL23, MT-ATP8, PSPH, RGS1, RPS10, RRM2, SOCS1, TUBA1B, TYMS, UQCRHL
Column: DataSheet1.xlsx-B_12M_signif_genes-Supplemental_Data_1B_-_Pseudobulk_DEGs_B_cells_12_months

Genes (12): AMBRA1, H2AX, H3-5, HFM1, MBD2, OOEP, PLEKHA7, RASGEF1B, RBFOX1, SERTAD1, SLC26A3, SLC35F1
Column: DataSheet1.xlsx-CD4_T_6M_signif_genes-Supplemental_Data_1C_-_Pseudobulk_DEGs_CD4_T_Cell_6_Months

Genes (47): AREG, CD8B2, CFAP210, CITED2, COMMD1, DDT, DNAJB1, DNLZ, DUSP1, FAM89B, FOS, FRAT2, GADD45B, GADD45G, H2AC17, H2AX, HBA2, HBB, HFM1, ID1, JUNB, LRFN5, MACROD2, MBD2, MRPL23, MT-ATP8, NRARP, OTUD1, PIGBOS1, PPP1R15A, PSPH, PTPMT1, RASGEF1B, RPS10, SERTAD1, SGK1, SLC9A3, SNAI1, SNRPN, SNURF, SOCS1, TMEM191B, TUBA1A, TUBB4B, UBE2S, UQCRHL, ZFP36
Column: DataSheet1.xlsx-CD4_T_12M_signif_genes-Supplemental_Data_1D_-_Pseudobulk_DEGs_CD4_T_Cell_12_Months

Genes (9): H3-5, HFM1, MBD2, OOEP, PLEKHA7, RASGEF1B, RBFOX1, SLC26A3, SLC35F1
Column: DataSheet1.xlsx-CD8_T_6M_signif_genes-Supplemental_Data_1E_-_Pseudobulk_DEGs_CD8_T_Cell_6_momths

Genes (19): CD8B2, CITED2, COMMD1, DUSP1, H2AC17, H2AX, MBD2, MRPL23, MT-ATP8, PPP1R15A, PSPH, PTPMT1, RPS10, SERTAD1, SNAI1, SNRPN, SYT5, TUBB4B, UQCRHL
Column: DataSheet1.xlsx-CD8_T_12M_signif_genes-Supplemental_Data_1F_-_Pseudobulk_DEGs_CD8_T_Cell_12_months

Genes (12): CCL3, DUSP1, FOS, FOSB, KLF6, MRPL23, MT-ATP8, NAPSA, NR4A2, RPS10, TSC22D3, TUBA1A
Column: DataSheet1.xlsx-DC_12M_signif_genes-Supplemental_Data_1H_-_Pseudobulk_DEGs_DC_cell_12_months

Genes (13): FOSB, H3-5, HECW2, HFM1, KIAA1671, NBPF20, OOEP, PLEKHA7, RASGEF1B, RBFOX1, RYR2, SLC26A3, SLC35F1
Column: DataSheet1.xlsx-Mono_6M_signif_genes-Supplemental_Data_1I_-_Pseudobulk_DEGs_Monocytes_6_months

Genes (25): ANKRD28, ARHGEF40, CFAP210, DNLZ, DRC8, DSCAM, DUSP1, DYNLRB2, FOS, FOSB, GP1BB, HECW2, KIAA1671, KLF2, KLF4, KLF6, MLF1, MRPL23, MT-ATP8, NAPSA, RGS1, RPS10, SNRPN, TSC22D3, UQCRHL
Column: DataSheet1.xlsx-Mono_12M_signif_genes-Supplemental_Data_1J_-_Pseudobulk_DEGs_Monocytes_12_months

Genes (5): H3-5, HFM1, OOEP, RASGEF1B, SLC26A3
Column: DataSheet1.xlsx-NK_6M_signif_genes-Supplemental_Data_1K_-_Pseudobulk_DEGs_NK_Cells_6_months

Genes (10): FAM89B, H2AC17, IFNG, MRPL23, MT-ATP8, RPS10, SERTAD1, TUBA1A, TUBB4B, UQCRHL
Column: DataSheet1.xlsx-NK_12M_signif_genes-Supplemental_Data_1L_-_Pseudobulk_DEGs_NK_cells_12_months

Genes (574): ABCA1, ABR, ACAP2, ACSL1, ACSL5, ACTB, ADAM10, ADAM17, ADAM28, AFF1, AGO2, AGTPBP1, AHR, AIF1, AKAP13, ALCAM, ALDH2, ALDOA, ALOX5AP, ANKRD11, ANKRD12, ANKRD28, ANTXR2, ANXA1, ANXA2, AP3B1, APOBEC3A, ARAP2, ARFGEF1, ARFGEF2, ARHGAP15, ARHGAP26, ARHGAP31, ARHGEF40, ARID1B, ARID2, ARID4B, ARIH1, ARL15, ARL8B, ARPC3, ASAP1, ASH1L, ATAD2B, ATF3, ATF6, ATG7, ATP11B, ATP13A3, ATP1A1, ATP2B1, ATP5MC2, ATP5MC3, ATP5PO, ATP6V0B, ATP6V1F, ATP9B, AUTS2, AVL9, B2M, B4GALT1, B4GALT5, BACH1, BBX, BCL2A1, BEST1, BIRC6, BRAF, BRD4, BTAF1, BTBD9, BTF3, CALM2, CAMK1D, CAPG, CAPN7, CBL, CCDC200, CCL2, CCL3, CCL3L1, CCL7, CCNL1, CD109, CD151, CD44, CD63, CD68, CD74, CD83, CD9, CDC42SE2, CDK14, CDKAL1, CELF1, CELF2, CEP170, CERT1, CFD, CFL1, CHCHD2, CHD1, CHD2, CHD6, CHMP4B, CHST11, CIB1, CKLF, CLASP1, CLEC2B, CLIC1, CMIP, COP1, COX4I1, COX5B, COX6A1, COX7B, COXFA4, COXFA4L3, CREBBP, CSF2RA, CSNK1A1, CSNK1D, CSRNP1, CST3, CTBP2, CTNNB1, CTSD, CUX1, CXCL2, CXCL8, CYBA, CYRIA, CYRIB, CYTH1, DAPK1, DDIT4, DENND3, DENND4A, DENND5A, DMXL2, DNAAF9, DNAJA1, DNAJC5, DOCK2, DOCK4, DOCK5, DOCK8, DPYD, DRC8, DUSP1, DUSP6, DYM, DYRK1A, E2F3, EFR3A, EGR1, EIF3G, EIF3K, EIF4G3, ELF1, ELF2, ELMO1, EML4, EMP1, EMP3, ENSA, ENTPD1, EP300, EPB41L3, ERBIN, EREG, ETV6, EXOC4, FABP5, FBXO34, FBXO42, FBXW7, FCAR, FCER1G, FCGRT, FCN1, FGD4, FKBP2, FNBP1, FNDC3A, FNDC3B, FNIP1, FNIP2, FOS, FOSB, FOXN3, FOXO1, FOXO3, FOXP1, FPR1, FRYL, FTH1, FYN, GAB2, GABARAP, GADD45B, GAPDH, GAS7, GATAD2B, GBE1, GLRX, GMFG, GNA13, GNAQ, GNB1, GNG5, GOLGA4, GPCPD1, GPSM3, GRK3, GRN, GSK3B, GSTK1, GSTO1, GSTP1, H3-3A, HCST, HELZ, HFM1, HIPK2, HIVEP1, HIVEP2, HIVEP3, HLA-B, HLA-C, HLA-DMA, HLA-DPA1, HLA-DQA1, HLA-DQB1, HLA-DRA, HLA-DRB1, HMOX1, HOOK3, ICAM1, IER2, IER3, IFI30, IFI6, IFITM1, IFITM2, IFITM3, IGF2R, IL1B, IL1RAP, IPMK, IQSEC1, IRAK2, IRAK3, ITM2B, ITPR2, IVNS1ABP, JARID2, JMJD1C, JUN, KAT6B, KDM2A, KDM4B, KDM4C, KDM6A, KDM6B, KDM7A, KLF2, KLF4, KLF6, KLHL5, KMT2C, KMT2E, KPNA4, KYNU, LAPTM4A, LATS2, LCOR, LCP2, LDHA, LDLRAD4, LGALS1, LGALS3, LIMD1, LPP, LRMDA, LRP1, LRRFIP1, LY6E, LYN, LYZ, MALT1, MAML2, MAML3, MAN1A1, MANBA, MAP2K1, MAP3K2, MAP3K20, MAP4K3, MAP4K4, MAPK6, MAPKAPK2, MBNL1, MCL1, MCTP1, MED13, MED13L, MEF2A, MEF2C, MINK1, MON2, MRTFA, MS4A6A, MT-ATP6, MT-ND1, MT-ND2, MT-ND3, MT-ND4, MT-ND6, MTMR3, MTSS1, MYCBP2, MYH9, MYL12A, MYL12B, MYL6, MYO9B, N4BP1, NACA, NAMPT, NBEAL1, NBPF14, NCOA2, NCOA3, NCOR2, NDRG1, NDUFA12, NDUFA13, NDUFC2, NEDD9, NF1, NFAT5, NFE2L2, NFKB1, NFKBIA, NFKBIZ, NLRP3, NOP10, NOTCH2, NPC2, NR3C1, NR4A1, NR4A2, NRIP1, NSMCE2, NUFIP2, NUMB, NUP98, OOEP, OSBPL8, OTUD1, PACS1, PAM, PAN3, PARP4, PBX3, PCM1, PCNX1, PDE4B, PDK1, PELI1, PELI2, PFKFB3, PGAM1, PHF21A, PHKB, PIAS1, PICALM, PIK3CB, PIK3R5, PITPNA, PITPNC1, PKN2, PLCB1, PLCL2, PLEKHA2, PLP2, PLXDC2, PNPLA8, POU2F1, PPFIA1, PPIB, PPP1CB, PPP1R12A, PPP1R15A, PPP3CA, PPP3R1, PPP6R3, PRDM2, PREX1, PRKAG2, PRKCB, PRKCE, PSEN1, PSMA6, PSMB1, PSMB3, PSME1, PSME2, PTAFR, PTBP3, PTK2B, PTPN1, PTPN12, PTPN2, PTPRC, PTPRE, PTPRJ, QKI, RAB11FIP1, RAB8B, RAPGEF1, RAPGEF2, RASGEF1B, RBFOX1, RBM47, RBPJ, RCOR1, REL, RFX2, RGCC, RGS2, RIC1, RICTOR, RIN2, RIPK2, RLF, RNASEK, RNF111, RNF213, RPL10, RPL18, RPL24, RPL28, RPL29, RPL36AL, RPS10, RPS14, RPS15A, RPS27L, RPS4Y1, RPS5, RPS6KA3, RPS7, RREB1, RRP12, RSRP1, RUNX1, RYBP, S100A11, S100A4, S100A6, S100A8, S100A9, SAMSN1, SAP18, SBF2, SCAF8, SDC2, SERF2, SERPINA1, SESTD1, SETD2, SF3B6, SGK1, SH3BGRL3, SH3KBP1, SH3RF3, SIK3, SIPA1L1, SLC25A5, SLC26A3, SLC49A4, SLC7A11, SLC8A1, SLC9A8, SLCO3A1, SMAD3, SMAP2, SMCHD1, SMG1, SMG6, SNX9, SPAG9, SPIDR, SRP14, SSR4, ST3GAL1, STAG1, STAG2, STK10, STK17B, SUB1, SULF2, SUSD6, SYNGR2, TAB2, TANK, TAOK1, TAOK3, TBC1D22A, TBL1X, TBL1XR1, TCF12, TCF7L2, TET2, TEX14, TGFBR2, TIMP1, TLE4, TMEM131, TMEM51, TMSB4X, TMX4, TNFAIP3, TNFAIP6, TNKS, TNS1, TOP1, TRA2A, TRAF3, TRAK1, TRERF1, TRIB1, TRIO, TRIP12, TRPS1, TSC22D2, TSC22D3, TSPO, TUT7, TWF2, TYROBP, UBAP1, UBE2E2, UBE2M, UQCRH, USP34, UTRN, UTY, UVRAG, VAV3, VCAN, VMP1, WAC, WDFY3, WDR26, WDR74, WDR83OS, WNK1, XPO6, YEATS2, ZBTB20, ZEB2, ZFAND3, ZFC3H1, ZFP36, ZFYVE16, ZHX2, ZMIZ1, ZNF292, ZNFX1, ZSWIM6
Column: DataSheet2.xlsx-Mono_PBMC1_6M_vs_PBMC1_fresh_si-Supplemental_Data_2A_-PBMC1_Single_Cell_DEGs_monocytes_6_months

Genes (188): ACSL5, ADGRE5, AHNAK, AKAP13, ALCAM, ALDOA, ALOX5AP, ANKRD28, ANXA1, ARHGAP26, ARHGEF40, ARIH1, ARL4A, ARMH1, ATF3, ATP6AP1, ATP6AP2, AUTS2, B2M, BCL2A1, CAPG, CAVIN2, CCDC200, CCL2, CCL3, CCL3L1, CCL4, CCL4L2, CCL5, CCL7, CD14, CD300E, CD44, CD63, CD74, CD83, CD9, CFD, CITED2, COXFA4L3, CPVL, CREB1, CREB5, CSF3R, CST3, CTSB, CTSD, CTSL, CXCL1, CXCL2, CXCL8, CYBA, DDIT4, DDT, DMXL2, DNLZ, DRC8, DUSP1, DUSP2, EMP1, EMP3, ENSA, EPB41L3, ERCC1, EREG, FCAR, FCER1G, FCN1, FKBP2, FOS, FOSB, FOXN3, FOXO1, FPR1, GADD45B, GLUD1, GLUL, GNG11, GNG2, GRN, H2AC19, HCAR3, HECW2, HILPDA, HLA-B, HLA-C, HLA-DQA1, HLA-DQA2, HLA-DQB1, HLA-DRA, HLA-DRB1, HLA-DRB5, HMOX1, IER2, IFI30, IFI6, IFNGR1, IL1B, IRAK2, JARID2, JMJD1C, JUN, JUND, KDELR2, KIF5C, KLF2, KLF4, KLF6, LAPTM4A, LGALS3, LMNA, LY6E, LYZ, MBNL1, MCTP1, MT-ATP6, MT-ATP8, MT-CO1, MT-CO2, MT-CO3, MT-CYB, MT-ND4L, MT-ND5, NFE2L2, NFKB1, NFKBIA, NFKBIZ, NOP10, NPC2, NR4A1, NR4A2, NRGN, NUFIP2, OTUD1, OVCA2, PDE4B, PHLDA1, PLAUR, PLIN2, PNRC1, PPBP, PPP1R15A, PRKAG2, PRKAR2B, PSAP, RAB11FIP1, RBM47, RFLNB, RFX2, RGCC, RGS1, RHOB, RIPK2, RNASET2, RNF145, RPS10, RRP12, S100A11, S100A9, SDC2, SERPINB2, SERTAD3, SIK3, SLC2A3, SLC8A1, SLCO3A1, SMAD3, SNX9, SPP1, SRGN, SSR4, STK17B, STX11, TAF9, TAGAP, TCF7L2, TEX14, THBS1, TIMP1, TNFAIP3, TNFAIP6, TSC22D3, TXNIP, UQCRHL, WDR74, ZFP36, ZFP36L2, ZNF516
Column: DataSheet2.xlsx-Mono_PBMC1_12M_vs_PBMC1_fresh_s-Supplemental_Data_2B_-PBMC1_Single_Cell_DEGs_monocytes_12_months

Genes (558): ACAP2, ACTN4, ADAM10, ADAM28, ADD1, AFF3, AGFG1, AGO3, AHI1, AKAP13, AKT2, ALCAM, ALG2, ALKBH7, AMBRA1, ANGEL2, ANKHD1, ANKRD11, ANKRD12, ANKRD17, ANKRD28, ANTXR2, ANXA2, APP, AREG, ARHGAP15, ARHGEF7, ARID1B, ARID2, ARID3A, ARIH1, ARMH3, ASH1L, ATAD2B, ATF3, ATG10, ATOSA, ATP11B, ATP5MG, ATP9B, AUTS2, B4GALT1, BAG1, BANP, BCLAF1, BEST1, BHLHE40, BICD2, BIRC6, BLNK, BLTP2, BRAF, BTAF1, C12orf57, C9orf72, CALCRL, CALR, CAPG, CARD11, CASP8, CBLB, CCDC50, CCDC88A, CCDC88B, CCDC91, CCL3, CCNL1, CD2AP, CD300E, CD4, CD44, CD55, CD68, CD83, CDC42SE2, CDYL, CELF1, CERS6, CHD4, CHD9, CHMP1B, CHST11, CIRBP, CLASP2, CLINT1, CNOT2, CNOT6L, COBLL1, COL24A1, COL26A1, COMMD1, CORO1A, CORO1C, COX6A1, COXFA4, COXFA4L3, CPVL, CREM, CRLF2, CSF2RA, CSF2RB, CSF3R, CSRNP1, CST3, CTNNB1, CUBN, CUX1, CXCL8, CYB5R4, CYFIP2, CYP20A1, CYRIA, CYTH1, CYTH4, DDIT4, DDX5, DENND1B, DENND4A, DENND4C, DMXL1, DNAJB14, DNAJC1, DOCK2, DUSP1, DUSP2, DYNLRB1, DYRK1A, ECPAS, EFCAB14, EGLN3, EGR1, EIF2AK3, EIF2AK4, EIF3D, EIF4G3, EIF5B, ELF1, ELMO1, EMP3, ENSA, ENTPD4, EP400, EPC2, EPS15, ERC1, ERCC1, EREG, ERH, ERN1, ESYT2, ETNK1, ETV3, ETV6, EXOC4, FABP5, FAM241A, FAR1, FARP2, FBXW11, FCER1G, FCGRT, FCHSD2, FCN1, FH, FHIP1A, FLNB, FLT3, FNBP1, FOS, FOSB, FOXJ3, FOXN2, FOXN3, FOXO3, FOXP1, FPR3, FRMD4B, FRS2, FTL, FUS, FYN, FYTTD1, G0S2, GAB1, GABARAP, GALNT2, GALNT7, GBE1, GLS, GNA13, GNAQ, GNG5, GNG7, GOSR1, GPATCH8, GPBP1, GPR183, GSTK1, GSTP1, GZMB, H1-4, H2AC19, HCST, HERC1, HIGD1A, HILPDA, HIP1, HIVEP1, HLA-C, HLA-DPA1, HLA-DPB1, HLA-DQA1, HLA-DQA2, HLA-DRB1, HLA-DRB5, HMGCS1, HMOX1, HNRNPU, HOOK2, HPCAL1, HYCC1, IDH3B, IER2, IFI30, IFITM2, IFITM3, IFNAR2, IGF2R, IGFLR1, IKZF1, IL1B, IL3RA, ILF3, INPP4A, IQGAP2, ITCH, ITPR1, ITPR2, ITSN2, JARID2, JMJD1C, JUN, KAT2B, KDELR2, KDM4B, KDM4C, KDM5B, KDM6B, KDM7A, KLF3, KLF4, KLF6, KLHDC4, KMT2C, LAP3, LASP1, LCOR, LDLRAD4, LGALS1, LGALS2, LGALS3, LHFPL2, LIME1, LRBA, LRRC40, LST1, LUC7L2, LY6E, LYST, MALT1, MAN1A1, MAN2A1, MAP3K2, MAPKAPK2, MAPRE2, MBD2, MBNL2, MBP, MCL1, MCOLN2, MDM4, MED13L, MED15, MEF2C, MGAT5, MIDEAS, MKLN1, MNDA, MOB3A, MON2, MORF4L2, MRPL41, MS4A6A, MT-ATP6, MT-CO1, MT-ND2, MT-ND3, MT-ND5, MT-ND6, MTAP, MTMR1, MTMR6, MXD1, NAA35, NAMPT, NBEAL1, NCOA3, NDUFA11, NDUFA12, NDUFAB1, NDUFB10, NDUFB11, NDUFB9, NDUFS7, NFAT5, NFKB1, NFKBIZ, NGLY1, NLRP3, NR4A1, NR4A2, NR4A3, NRARP, NREP, NRF1, NRP1, NSD1, NSD2, NUFIP2, NUMB, NUP58, OGA, OGT, OLR1, ORMDL3, OTUD1, OXSR1, P4HA1, PACSIN1, PAG1, PALD1, PAN3, PBRM1, PBX3, PCM1, PCNX1, PDCD4, PDE4B, PELI1, PFDN5, PHACTR1, PHEX, PHF20L1, PI4KA, PIAS1, PIK3AP1, PIK3CB, PIK3CD, PLAGL1, PLEKHA2, PLEKHD1, PLEKHG2, PLXNA4, POLB, POM121, PPM1K, PPP1CB, PPP1R15A, PPP1R16B, PPP2R5C, PPP3CA, PPP4R3B, PRDM2, PRKCB, PSEN1, PTGDS, PTPMT1, PTPRC, PTPRJ, PTPRS, PTRHD1, PUM2, QKI, RAB11A, RAB11FIP1, RAI1, RALGAPA2, RALGPS2, RAP1GAP2, RAP1GDS1, RAPGEF1, RASGEF1B, RASSF3, RB1CC1, REL, RELL1, RFTN1, RGCC, RGS1, RGS2, RGS7, RHEX, RNF111, RNF213, RPL10, RPL18, RPL28, RPL7, RPS13, RPS6KA3, RREB1, RSRC1, RSRC2, RSRP1, RTRAF, RUBCN, RUBCNL, RUNX1, RUNX2, S100A11, S100A4, S100A6, SAMSN1, SAT1, SCAF11, SCAF4, SCARB2, SEC24A, SEL1L3, SENP6, SEPTIN11, SERPINB9, SERPINF1, SERTAD2, SETBP1, SETD2, SF1, SF3B5, SFMBT2, SFT2D2, SGK1, SH2B3, SH3BGRL3, SHOC2, SIK3, SIPA1L1, SKIL, SLC15A4, SLC20A1, SLC25A5, SLC26A3, SLC2A3, SLC30A9, SLC35F3, SLC38A1, SLC41A2, SLC7A5, SLC7A6, SLC8A1, SLC9A7, SLC9A8, SLTM, SMAP2, SMARCD2, SMG1, SMIM26, SNRNP200, SNRPB, SNRPF, SNX3, SNX9, SOCS3, SP3, SPIB, SPTLC1, SRGAP2, SRSF11, SRSF4, SSBP2, STIM2, STK10, STK17B, SYTL3, TAB2, TACC1, TAGAP, TBC1D22A, TBC1D32, TBC1D8, TBL1XR1, TCF4, TET2, TEX14, TFDP2, THOC2, TIMM8B, TIMP1, TM9SF3, TMCC1, TMEM107, TMEM131, TMEM14C, TMSB10, TNFAIP3, TNFRSF1B, TNFRSF21, TNPO1, TNRC6B, TNS3, TOMM6, TOR2A, TRAF3, TRIP12, TRRAP, TSC22D3, TSPAN33, TTC7A, TXNDC5, TXNRD1, UBA52, UBAC2, UBE2E2, UBE2G2, UBE2H, UBXN7, UGCG, USP9X, UST, UTY, UXT, VAV3, VEGFA, VOPP1, VPS13C, VSIR, WAC, WDR45B, WDR7, WDR70, WDR83OS, WSB1, ZBTB10, ZCCHC2, ZEB1, ZEB2, ZFAND3, ZFC3H1, ZFP36, ZFY, ZMIZ1, ZMYM2, ZNF292, ZNF331, ZNF407, ZNF431, ZNF791, ZNRF2, ZZEF1
Column: DataSheet2.xlsx-DC_PBMC1_6M_vs_PBMC1_fresh_sig-Supplemental_Data_2C_-PBMC1_Single_Cell_DEGs_DC_cells_6_months

Genes (432): ACSL1, AHNAK, AMBRA1, AMZ1, ANKHD1, ANKIB1, ANKRD28, ANTXR2, ANXA1, ANXA2, ANXA5, APC, ARF1, ARHGAP26, ARID4A, ARL4A, ARL8B, ATF3, ATP1B3, ATP2B1, ATP6V1H, ATRAID, AVL9, AZI2, B4GALT1, BCL2A1, BCLAF3, BNIP3L, BORCS7, BRAF, BTG2, C9orf72, CALM2, CAND1, CAPG, CAPZA1, CARD9, CCDC200, CCL3, CCL3L1, CCL4L2, CCSER1, CD44, CD55, CD63, CD68, CD69, CD9, CDC40, CDKN2D, CEBPD, CEP170, CERK, CHMP1B, CHMP5, CHST11, CLEC4C, CMIP, COMMD1, COMMD3, COX6A1, COXFA4, CPVL, CREM, CRLF3, CSNK2A1, CSRNP1, CTBP2, CTNNB1, CTSB, CTSC, CTSS, CUBN, CXCL3, CXCL8, CXXC5, CYP20A1, CYRIA, CYRIB, CYTH1, DDIT4, DDT, DENND1B, DENND4A, DENR, DHRSX, DHX29, DIPK2A, DMXL1, DNLZ, DOCK10, DUSP1, DUSP2, DYNLRB1, ECHDC1, EGLN3, EGR1, EIF2AK4, EIF2S3, EIF4G3, EIF5B, ELF1, ELMO1, EMP1, ENO1, ENSA, ERCC1, EREG, ERGIC2, ERH, ERO1A, ERP29, FABP5, FBXL15, FHIP1A, FKBP2, FOS, FOSB, FOXN3, FOXO1, FOXO3, FOXP1, FPR3, FURIN, FYN, G0S2, GABARAPL1, GAS6, GAS7, GBE1, GHITM, GK, GLT1D1, GLUL, GNAQ, GNB1, GNG2, GNG5, GNPTAB, GPR160, GPR183, GRN, GRSF1, GSTO1, GTF2IRD2B, GZMB, H1-4, H2AC19, HDAC9, HIGD1A, HIPK1, HLA-A, HLA-DQA1, HLA-DQA2, HLA-DQB2, HLA-DRB1, HLA-DRB5, HMGN3, HP1BP3, HPCAL1, HSP90B1, IDH3A, IER2, IER3, IFI30, IGFLR1, IL1B, ILF3, IPMK, IRAK3, IRF7, IRF9, ITM2C, JARID2, JCHAIN, JUN, JUNB, JUND, KAT2B, KDELR2, KIF5C, KLF2, KLF3, KLF4, KLF6, KLHL5, KMT2E, LDHA, LDLRAD4, LGALS3, LILRA5, LILRB4, LIME1, LMNA, LPP, LRRFIP1, MAD2L2, MAML3, MAN2A1, MAP2K2, MAP3K2, MAP3K8, MAPRE2, MARCKS, MAT2B, MBP, MCL1, MCM9, MDH2, MED12L, MED13L, METRNL, MGAT5, MOB3B, MRPL18, MRPL22, MRPL23, MRPL36, MRPL41, MS4A6A, MT-ATP6, MT-ATP8, MT-ND2, MTDH, MX1, MYD88, MZB1, NAMPT, NAPSA, NARF, NBEAL2, NCOA3, NDUFAB1, NDUFC2, NEDD9, NFAT5, NFE2L2, NFKB1, NFKBIA, NLRP3, NPC2, NPLOC4, NR4A1, NR4A2, NRARP, NUDT22, NUP54, NUP58, OAZ2, OPN3, OTUB1, OTUD1, OTUD5, OVCA2, PABPC1, PAXX, PCED1B, PDE4B, PEX16, PFKFB4, PHC2, PHLDA1, PIK3CB, PIK3R5, PITPNC1, PLAC8, PLD4, PLIN2, PMEPA1, PMPCB, POLR2J, POLR2K, POLR2M, POU2F1, PPA2, PPIB, PPIG, PPP1CB, PPP1R14B, PPP1R15A, PPP6R1, PRDX5, PRDX6, PRKAG2, PRKAR1A, PRMT2, PRMT9, PSMB8, PSMB9, PSMD4, PSMD7, PTCRA, PTK2B, PTPMT1, PTPRCAP, PTPRJ, PYM1, R3HDM4, RAB11A, RAB11FIP1, RAB1A, RABGEF1, RAN, RAPGEF1, RAPGEF2, RARA, RB1CC1, RBPJ, RCOR1, REL, REV3L, RFX2, RGCC, RGS1, RGS2, RNF114, RNF145, RNH1, RPL23, RPL23A, RPLP2, RPS10, RRBP1, RRP12, RSRP1, RTRAF, RUBCNL, RUNX1, RYBP, S100A8, SAMD4B, SAMSN1, SAT1, SEC11C, SEC61B, SEL1L, SELENOO, SELENOS, SELL, SEM1, SEMA6B, SEPTIN7, SERTAD3, SGK1, SIK3, SIPA1L1, SKIL, SLC11A1, SLC25A25, SLC2A3, SLC30A5, SLC38A2, SLC43A2, SLC8A1, SLCO3A1, SMAD3, SMAP2, SMC6, SMG1, SMIM13, SNRPD3, SNRPF, SNX3, SOCS3, SOD2, SPCS1, SPIDR, SRP14, SSBP2, SSR4, STK10, STK17B, STK3, SUB1, SYTL3, TATDN3, TBC1D1, TBC1D22A, TBL1X, TBL1XR1, TCTN3, TEX14, TGFB1, THOC2, THUMPD2, TIPARP, TMED10, TMEM70, TNFAIP3, TNFRSF1B, TNK2, TNKS, TOR3A, TRAF3, TRAK1, TRIM28, TRMT112, TSC22D3, TSPAN3, TTC7A, TUBA1A, TXNDC5, TXNIP, UBAC2, UBE2R2, UBXN4, UCP2, UFM1, UPP1, UQCRHL, USF2, VCAN, VOPP1, VPS28, WDFY3, WDR45B, WDR7, WDR82, XYLT1, YBX3, YY1, ZCWPW2, ZDHHC4, ZFAND3, ZFHX3, ZFP36, ZNF331, ZNF33A, ZNF395, ZNF580, ZNHIT6, ZNRF2
Column: DataSheet2.xlsx-DC_PBMC1_12M_vs_PBMC1_fresh_sig-Supplemental_Data_2D_-PBMC1_Single_Cell_DEGs_DC_cells_12_months

Genes (109): ACTB, ADAM10, AKAP13, AKNA, AKT3, AMBRA1, ARAP2, ARHGAP15, ARL15, ARL2BP, ARPC1B, ARPC3, ATP9B, BCL9L, BCLAF1, BRAF, BTBD9, C11orf98, CAB39, CCDC91, CCL4L2, CCNH, CD69, CDC42SE2, CDK17, CHD1, CITED2, CLK1, CMIP, CNOT6L, COMMD1, CYLD, DDX3X, DOCK8, DTHD1, DUSP1, DYNLRB1, DYRK1A, ESYT2, ETS1, FAM53B, FCER1G, FOS, GIMAP7, GPATCH8, H1-4, HELZ, HLA-DRB1, IFITM1, IGF2R, IGFBP7, ITGB7, JUN, JUNB, KDELR2, KLF2, KLF6, KLRB1, KLRC3, LGALS1, MAPRE2, MBNL1, MORF4L2, MT-ATP6, MT-ND3, NKTR, NR4A2, PARP8, PDE3B, PIP4K2A, PITPNC1, POLR2J, PPP1R16B, PPP3R1, PPP6R2, PSMB10, PTGDS, PTPRC, PTPRCAP, RASGEF1B, RSRP1, SAMSN1, SCML4, SETD2, SF1, SF3B5, SH3BGRL3, SLC26A3, SLC38A1, SMURF2, SORL1, STAT4, STK17B, SUB1, SYNE2, SYTL3, TENT5C, TNFAIP3, TSPYL2, UBE2M, USP34, USP9Y, UTY, WDR26, XCL1, XRN1, YES1, ZBTB20, ZEB2
Column: DataSheet2.xlsx-NK_PBMC1_6M_vs_PBMC1_fresh_sig-Supplemental_Data_2E-PBMC1_Single_Cell_DEGs_NK_cells_6_months

Genes (103): ABLIM1, ALDOA, AMBRA1, ARL2BP, ATP2B4, B3GNT2, BTG2, C11orf98, CALR, CCL3, CCL4, CCL4L2, CCNH, CD44, CD69, CDK17, CHD1, CITED2, CMIP, CNOT1, COMMD1, CSRNP1, CXCR4, DDIT3, DDT, DNAJB1, DNLZ, DUSP1, DUSP2, DYNLRB1, FBXL15, FCGR3A, FOS, FURIN, GAS7, GNG2, H1-10, H1-4, HLA-DRB1, HLA-DRB5, IER2, IFITM1, IFITM3, JUN, JUNB, JUND, KDELR2, KIF5C, KLF6, KLRC2, KLRC3, LGALS1, LTAP1, MAPRE2, MT-ATP6, MT-ATP8, MT-ND6, MYO1F, NDFIP1, NEMF, NFIL3, NFKB1, NFKBIA, NR4A2, OVCA2, PNRC1, POLR2J, POLR2M, PPP1R15A, PRKAR1A, PTGER4, PTPMT1, PTPRCAP, RALGAPA1, RBM34, REL, RNF6, ROMO1, RPS10, RSRP1, SCML4, SERTAD1, SETD2, SKIL, SLC2A3, SMAD7, SSR4, STK17B, SYTL3, TAGAP, TENT5C, TMSB4X, TNFAIP3, TSC22D3, TUBA1A, TUBB4B, TVP23B, TXNIP, VPS13B, WASHC1, YES1, ZFP36, ZNF331
Column: DataSheet2.xlsx-NK_PBMC1_12M_vs_PBMC1_fresh_sig-Supplemental_Data_2F_-PBMC1_Single_Cell_DEGs_NK_cells_12_months

Genes (67): AAK1, AKT3, AMBRA1, ARHGAP15, ARIH1, ARL2BP, BTG2, CASP8, CD69, CDC42SE2, CHD1, CITED2, CNOT6L, COMMD1, DNAJB1, DPYD, DUSP1, DYNLRB1, ETS1, ETV6, FOS, FOSB, GNG2, GPATCH8, H1-4, IER2, ITK, JMJD1C, JUN, JUNB, JUND, KDELR2, MAML2, MBNL1, MORF4L2, MPZL3, MT-ATP6, MT-ND3, NBEAL1, NKTR, OOEP, PDE3B, PHF3, PPP1R15A, PRKCH, PTPRC, PTPRCAP, PUM2, RASA3, RASGEF1B, RORA, RPS10, RSRP1, S100A4, SESN3, SETD2, SLC26A3, SLC2A3, SLC38A1, SMCHD1, SYNE2, TBL1X, TNFAIP3, TUBA1A, ZBTB20, ZEB1, ZFP36
Column: DataSheet2.xlsx-CD4_T_PBMC1_6M_vs_PBMC1_fresh_s-Supplemental_Data_2G_-PBMC1_Single_Cell_DEGs_CD4_T_cells_6_months

Genes (56): AMBRA1, ANXA1, ARL2BP, BTG2, CD69, CITED2, COMMD1, DDT, DNAJB1, DNLZ, DUSP1, DUSP2, DYNLRB1, FOS, FOSB, GLUD1, GNG2, GPATCH8, HLA-DRB5, IER2, JUN, JUNB, JUND, KDELR2, KIF5C, KLF6, KLHL5, MPZL3, MT-ATP6, MT-ATP8, NFKBIA, NR4A2, OVCA2, POLR2M, PPP1R15A, PTGER4, PTPMT1, PTPRCAP, RBM34, RPL23, RPS10, RSRP1, SERTAD1, SLC2A3, SNRPN, SOCS1, SOCS3, TAGAP, TENT5C, TNFAIP3, TUBA1A, TUBB4B, TXNIP, UBALD2, WASHC1, ZFP36
Column: DataSheet2.xlsx-CD4_T_PBMC1_12M_vs_PBMC1_fresh-Supplemental_Data_2H_-PBMC1_Single_Cell_DEGs_CD4_T_cells_12_months

Genes (54): AKAP9, AMBRA1, ARHGAP15, ARIH1, CCL4L2, CCL5, CCNH, CD69, CD8B, CD8B2, CDK17, CELF2, CNOT6L, COMMD1, DNAJB1, DUSP1, DYNLRB1, ETS1, FOS, GNG2, GPATCH8, H1-4, HLA-DRB1, HLA-DRB5, IFITM1, JUN, JUNB, JUND, KDELR2, KLF12, MAP3K2, MAPRE2, MT-ATP6, MT-ND3, MT-ND6, NBEAL1, NR4A2, OOEP, PDE3B, PPP1R15A, PTPRCAP, RAPGEF1, RASGEF1B, RSRP1, SCML4, SLC26A3, SMCHD1, TAGAP, TENT5C, TNFAIP3, TUBA1A, ZBTB20, ZEB2, ZFP36
Column: DataSheet2.xlsx-CD8_T_PBMC1_6M_vs_PBMC1_fresh_s-Supplemental_Data_2I_-PBMC1_Single_Cell_DEGs_CD8_T_cells_6_months

Genes (62): ABLIM1, ALDOA, ARIH1, ARL2BP, BTG2, CD69, CD8B, CD8B2, CDK17, CITED2, CMIP, COMMD1, DDT, DEK, DNAJB1, DNLZ, DUSP1, DUSP2, DYNLRB1, FOS, FOSB, GLUD1, GNG2, GPATCH8, HLA-DRB1, HLA-DRB5, IER2, IFITM1, JUN, JUNB, JUND, KDELR2, KIF5C, KLF6, KLRC2, MAPRE2, MT-ATP6, MT-ATP8, NFKB1, NFKBIA, NR4A2, OVCA2, POLR2J, POLR2M, PPP1R15A, PTPMT1, PTPRCAP, RBM34, RPS10, RSRP1, SERTAD1, SNRPN, SYTL3, TAGAP, TENT5C, TMSB4X, TNFAIP3, TSC22D3, TUBA1A, TXNIP, ZFP36, ZNF331
Column: DataSheet2.xlsx-CD8_T_PBMC1_12M_vs_PBMC1_fresh-Supplemental_Data_2J_-PBMC1_Single_Cell_DEGs_CD8_T_cells_12_months

Genes (79): ACSM3, AMBRA1, ARHGAP15, ARIH1, ATR, BCLAF1, BTBD9, CBLB, CD55, CD69, CDC42SE2, CDK14, CELF2, CHD2, COMMD1, DDX3Y, DIP2B, DUSP1, DUSP2, EIF2AK3, ETV6, FOS, FOSB, FOXJ3, FUBP1, GNA13, GNG2, GOLGA4, GPATCH8, GPBP1, H1-2, H1-4, HLA-DQA2, HLA-DRB1, HLA-DRB5, IER2, JCHAIN, JMJD1C, JUN, JUNB, JUND, KDELR2, KLHL5, KMT2C, LTB, MAP3K1, MAP3K8, MBD2, MT-ATP6, MT-ND3, NBEAL1, NFKB1, NR4A2, NUP54, OOEP, PCGF5, PHTF2, PIAS1, PLEKHA2, PTPN1, PTPRCAP, PUM2, R3HDM2, RASGEF1B, RPS29, SESN3, SETD2, SIPA1L1, SLC26A3, SLC38A1, SLC49A4, SPRING1, SREK1, SUB1, TRAK1, USP34, VAV3, ZFP36, ZNF331
Column: DataSheet2.xlsx-B_PBMC1_6M_vs_PBMC1_fresh_sig_g-Supplemental_Data_2K-PBMC1_Single_Cell_DEGs_B_cells_6_months

Genes (74): AMBRA1, ARL4A, CD55, CD69, CDK14, CDV3, COMMD1, COMMD3, CREM, DDIT4, DDT, DNAJA1, DNLZ, DUSP1, DUSP2, FBXL3, FOS, FOSB, GPATCH8, H1-10, H1-2, HLA-DQA1, HLA-DQA2, HLA-DRB1, HLA-DRB5, HOOK2, IER2, ING3, JCHAIN, JUN, JUNB, KDELR2, KIF5C, KLF6, KLHL5, LSR, MAP3K8, MAPRE2, MBD2, MT-ATP6, MT-ATP8, NFKB1, NFKBIZ, NR4A2, NT5C2, ODC1, OVCA2, POLR2M, PPP1R15A, PRKAR1A, PTPMT1, PTPRCAP, RAB11A, RBM34, RCSD1, RGS2, RPL13A, RPS10, SERTAD1, SET, SLC37A1, SLC49A4, SOCS1, TENT5C, TMSB4X, TRAK1, TUBA1A, TUBA1B, TXNIP, UPF2, YPEL5, ZFP36, ZNF331, ZNG1E
Column: DataSheet2.xlsx-B_PBMC1_12M_vs_PBMC1_fresh_sig-Supplemental_Data_2L_-PBMC1_Single_Cell_DEGs_B_Cells_12_months

Genes (206): AAK1, ACSL1, AGFG1, AGTPBP1, AHR, AKAP13, ALDH1A2, ANKRD12, ANKRD28, ANXA1, ARHGAP26, ARHGEF3, ARHGEF40, ARIH1, ASH1L, ATP11B, ATP13A3, ATP2B1, ATP9B, BCLAF1, BEST1, BIRC6, BTAF1, CCDC200, CCL3, CD109, CD53, CD68, CD74, CD83, CDC42SE2, CDK14, CDKN1C, CFD, CMIP, CST3, CTNNB1, CXCL2, CXCL3, CXCL8, CYBA, DDIT4, DENND4A, DENND4C, DMXL2, DOCK4, DOCK8, DUSP1, DUSP6, EAF1, EGR1, EIF2AK3, EIF4G3, ELF1, ELL2, EMP1, EMP3, ENSA, EP300, EPB41L3, EREG, ESYT2, FAM107B, FAM13A, FBXO11, FCAR, FCER1G, FCGRT, FCN1, FGD4, FNDC3A, FNDC3B, FOS, FOSB, FOXO3, FYN, GAB2, GBE1, GLUD1, GPCPD1, GPR183, GSTP1, HCAR2, HCAR3, HECW2, HFM1, HIF1A, HLA-C, HLA-DMA, HLA-DPA1, HLA-DQB1, HLA-DRA, HLA-DRB1, HLA-DRB5, IER2, IFI30, IFITM2, IFITM3, IL1B, IL1RAP, JARID2, JMJD1C, JUN, JUND, KDM2A, KLF2, KLF4, KLF6, KMT2C, LGALS3, LIMD1, LRRFIP1, MAML2, MAP2K1, MAP3K2, MAPK6, MBD2, MBNL1, MCTP1, MECP2, MED13L, MET, MT-CO1, MT-ND2, MT-ND3, MT-ND4L, MT-ND6, MXI1, NABP1, NAMPT, NCOR2, NEDD9, NFAT5, NFKB1, NFKBIA, NFKBIZ, NFXL1, NPC2, NR4A2, NUMB, OOEP, OXSR1, P4HA1, PFDN1, PHF21A, PHLDA1, PHLPP1, PLCG2, PNPLA8, PPP1CB, PPP1R15A, PRKAG2, PRKCE, PTK2B, PTPRJ, RAB11FIP1, RAB1A, RAB8B, RASGEF1B, RBFOX1, RBM47, RFX2, RGCC, RGS2, RHOB, RLF, RNF24, RPS10, RPS29, RPS5, RUNX1, S100A9, SAMSN1, SBF2, SERPINA1, SERPINB9, SGK1, SH3RF3, SIK3, SLC26A3, SLC38A2, SMAD3, SPAG9, STK10, STK17B, TBC1D22A, TET2, TEX14, TIMP1, TLE4, TLR4, TMX4, TNFAIP3, TNFAIP6, TRIB1, TSC22D3, UBAP1, UBE2M, VCAN, WDR45B, WDR74, ZEB2, ZFAND3, ZFC3H1, ZNF292, ZSWIM6
Column: DataSheet3.xlsx-Mono_PBMC2_6M_vs_PBMC2_fresh_si-Supplemental_Data_3A_-_PBMC2_Single_Cell_DEGs_Monocytes_6_months

Paper: PMC12575299 (part 1 of 3)
